Source: Rummagene, which extracts columns of genes from supplementary tables. Genes are given as human symbols even where the study used another organism, and not in the table's order.

Genes (13): ASNS, ATF3, CD68, CGGBP1, DDIT3, DNAJC12, GAD1, GDF15, HAX1, HSPA1A, PCK2, SAT1, YRDC
Column: 13046_2021_1912_MOESM1_ESM.docx-0-List_of_Gene
Caption: To identify genes associated with ASS**1**  Additional file 1: Table S1. List of genes in ASS1 overexpressed HCC spheroids

Paper: PMC8035787
